Paper: PMC5596942
Source: Rummagene, which extracts columns of genes from supplementary tables. Genes are given as human symbols even where the study used another organism, and not in the table's order.

Column: 12864_2017_Article_4098.nxml--Novel_hub_genes
Caption: by PD-specific miRNAs. This strengthens the association of these 20 SNPs in PD (Table **9**)  20 most significant SNPs in PD with their associated PD-specific miRNAs and genesADRA2AALPLBACE1BTBD9CYP24A1GSTM3MAP2SDC3SERPINE1TRAF6HMHA1ADH4CCNA2PCSK1PRRT2ICAM1CD4ASPN
Genes (6): AP3B2, HNRNPC, MAGED1, MAN1C1, MLLT11, STXBP1

Column: 12864_2017_Article_4098.nxml--Official_symbol
Genes (8): AHNAK2, AP3B2, GPRASP1, HNRNPC, MAGED1, MAN1C1, MLLT11, STXBP1

Column: 12864_2017_Article_4098.nxml--Gene
Genes (18): ADH4, ADRA2A, ALPL, ARHGAP45, ASPN, BACE1, BTBD9, CCNA2, CD4, CYP24A1, GSTM3, ICAM1, MAP2, PCSK1, PRRT2, SDC3, SERPINE1, TRAF6
